Gene lists read by software from the paper's tables and supplementary files (Rummagene). Names were converted to human gene symbols, whatever the organism studied; row order is not kept.

Genes (10): MRC1 DPYD CDKN2B CASR ADRB2 PTGS1 CXCL12 IGF1 ESR1 MMRN1
Column: medscimonit-22-460.nxml--Genes
Caption: miRNA, 26 were associated with cancer and 10 with colon adenocarcinoma or colorectal cancer (**Table 1**)  Genes associated with miRNA regulated colorectal adenocarcinoma or colorectal cancerADRB2CASRCXCL12CDKN2BDPYDESR1IGF1MMRN1MRC1PTGS1

Paper: PMC4754092
